Paper: PMC8243336
Gene lists read by software from the paper's tables and supplementary files (Rummagene). Names were converted to human gene symbols, whatever the organism studied; row order is not kept.

Column: etm-22-02-10332.nxml--Gene
Caption: avoid amplification of extant genomic DNA. All the PCR primers used are listed in **Table I**  HSF1 and HSP gene primers usedHSF1HSP90AA1HSPA1AHSPA1BHSPA6HSPA1LHSPB1
Genes (7): HSF1, HSP90AA1, HSPA1A, HSPA1B, HSPA1L, HSPA6, HSPB1
